Paper: PMC7604533
Gene lists read by software from the paper's tables and supplementary files (Rummagene). Names were converted to human gene symbols, whatever the organism studied; row order is not kept.

Column: Table_1.DOCX-1-Name
Caption: replicates and differentiation batches for each sample can be found in the Supplementary Material (**Supplementary Table 1**)  Click here for additional data file
Genes (7): BCL2, CREB1, EGR1, GAPDH, MAPK9, TBP, TUBB3
